Paper: PMC10524763
Source: Rummagene, which extracts columns of genes from supplementary tables. Genes are given as human symbols even where the study used another organism, and not in the table's order.

Column: v1.xml-Table_1-TFs_with_enrichedmotifs_in_p53R172Htumors
Genes (9): STAT1 SP2 E2F6 TFDP1 EGR2 FOXL2 NR1D2 RARA SALL4

Column: v1.xml-Table_1-TFs_with_enrichedmotifs_in_p53R245Wtumors
Genes (8): ETV5 MAZ WT1 KLF15 IRF3 SP4 FLI1 SP5
